Gene lists read by software from the paper's tables and supplementary files (Rummagene). Names were converted to human gene symbols, whatever the organism studied; row order is not kept.

Genes (1068): A2M, ABCE1, ABHD2, ABHD5, ABHD6, ABI1, ABR, ACOX1, ACOX3, ACTR1A, ACTR2, ACVR1, ADAM9, ADCY6, ADCY8, ADGRD1, ADGRF5, ADK, ADNP, ADSS2, AFF1, AGFG2, AGPAT4, AGR2, AIDA, AK1, AKT2, ALDH18A1, ALDOC, ALG11, ALG13, ALKBH6, ALKBH7, ALOX12, AMFR, ANAPC15, ANK3, ANKFY1, ANKMY2, ANKRD12, ANKRD13C, ANKRD28, ANKRD40, ANPEP, ANXA1, AP1AR, AP1G1, AP2B1, AP3M1, API5, APLP2, APPBP2, AQP3, ARF4, ARFGAP3, ARFGEF1, ARHGAP12, ARHGAP35, ARHGEF11, ARHGEF12, ARHGEF2, ARHGEF7, ARID4A, ARL1, ARL2, ARL2BP, ARL6IP4, ARL8B, ARPC5, ARRDC3, ARRDC4, ARVCF, AS3MT, ASGR2, ATAD1, ATF2, ATF6, ATG13, ATG2B, ATL2, ATOSA, ATP11C, ATP1A1, ATP2B1, ATP2C1, ATP6V1B2, ATP6V1D, ATP6V1F, ATP8B2, ATPAF1, ATRN, BAD, BAK1, BAP1, BBS7, BEND6, BET1L, BIVM, BLVRA, BPNT2, BRAP, BRPF3, BZW1, C1GALT1, C1QTNF3, C3, C7, CAB39, CADM3, CALD1, CALML4, CALU, CAMSAP1, CAMTA2, CAP1, CAPN6, CAPRIN1, CAPS, CAPZA1, CARMIL1, CARS1, CARTPT, CASC3, CASD1, CASK, CASP8AP2, CAV2, CBX5, CCDC15, CCDC159, CCDC34, CCDC6, CCNC, CCNG2, CCNI, CCNI2, CCT6A, CD164, CD47, CD59, CD79B, CDC20, CDC42, CDC42SE2, CDK8, CDKN1A, CELF1, CELSR3, CENPF, CEP120, CEP63, CEP68, CETN3, CFAP100, CFI, CFLAR, CGN, CHD4, CHERP, CHKA, CHMP2B, CHORDC1, CIAO1, CIMIP2A, CIT, CKAP5, CLASP1, CLASP2, CLCN3, CLDN11, CLDND1, CLINT1, CLIP3, CLSTN1, CLSTN3, CLTC, CMTM6, CMTM7, CNN3, CNNM3, CNOT2, CNOT6L, CNTN1, CNTN3, CNTN4, COG6, COL11A2, COL12A1, COL14A1, COL1A2, COL3A1, COL4A1, COL4A2, COLGALT1, COMMD4, COPB2, COPS8, COPZ2, COQ4, CORO1C, CP, CPD, CPE, CPOX, CREG1, CRKL, CROT, CRP, CRY1, CSDE1, CSF1R, CSNK1A1, CSNK2A1, CSPP1, CST6, CSTF2, CTDSPL2, CTNNA2, CTNNB1, CTNND1, CUL2, CXCL14, CYB5A, CYBRD1, CYP24A1, CYP4F2, CYRIB, DARS1, DCAF12, DCTD, DCTN1, DDIT3, DDIT4, DDR1, DDX17, DDX19B, DDX3X, DDX6, DECR1, DEK, DENND4B, DERL1, DGCR2, DGKZ, DHFR, DHX15, DHX40, DHX8, DIAPH1, DIAPH2, DIRAS3, DIXDC1, DLG1, DLST, DMTF1, DMXL2, DNAJA1, DNAJB11, DNAJB4, DNAJB6, DNAJC10, DNAJC6, DNTTIP2, DOCK7, DOP1B, DPF2, DPP10, DPYD, DR1, DRC8, DST, DUSP12, DUSP2, DUSP26, DYNC2I2, DYNLT3, EAF1, EFCAB14, EFHD2, EHBP1, EI24, EIF1AX, EIF2AK3, EIF4E, EIF4G2, EIF5B, ELMO1, ELP1, ELP3, ENO3, ENPP2, ENTPD1, ENTPD4, EPB41, EPB41L1, EPB41L2, EPB41L4B, EPHB2, EPS15, EPS8, ERGIC1, ERLIN1, ERO1A, ESF1, ESYT2, ETF1, ETS2, EXOC6B, EXOSC7, EZH1, EZR, F11R, FAABTP, FADS2, FAF1, FAF2, FAM114A1, FAM120A, FAM133B, FAM161A, FAM162B, FAM174B, FAM20B, FAM3C, FAM8A1, FANCE, FARP1, FBLN1, FBN2, FBXL17, FBXL6, FBXO30, FBXO31, FCMR, FECH, FHIP2B, FKBP15, FKBP2, FMO1, FN1, FOLR2, FOS, FOXN3, FRMD4B, FRMD5, FRY, FRZB, FSHB, FTO, FZD6, GALNT1, GALNT3, GATA2, GATAD2A, GBA1, GBP1, GCLC, GDPD5, GEM, GFPT1, GGA3, GGTA1, GIGYF1, GLS, GLUD1, GLUL, GLYR1, GMCL1, GMPPB, GNAI1, GNAI3, GNAQ, GNAZ, GNB5, GNG10, GNPTAB, GNRHR, GOLM1, GOLPH3, GOLPH3L, GON4L, GORASP1, GORASP2, GOT2, GPAA1, GPC4, GPR155, GPRC5B, GPT2, GRK3, GRTP1, GTF2I, GTF3C1, GTF3C6, GTPBP1, GULP1, H2AZ1, HAAO, HACD3, HAO2, HBP1, HCFC1, HEATR5B, HEPH, HERC3, HIF1A, HIGD1A, HIRA, HMG20A, HMGCR, HMGCS1, HMMR, HS2ST1, HSF2, HSPA14, HSPA4, HSPA8, HSPH1, HYAL2, HYI, HYOU1, ICMT, IDH3A, IER3IP1, IFI27L2, IFT74, IGHMBP2, IGSF8, IL13RA1, INPP1, INPP4A, INTS6, INVS, IPO5, IQGAP1, IQGAP2, IREB2, IRF6, ISOC1, IST1, ITGA6, ITGAV, ITGB1, ITGB3, ITM2A, ITPR3, ITPRID2, JAK2, JARID2, KANK1, KAT6B, KAT7, KCNK1, KCTD10, KCTD2, KCTD9, KDELR3, KDM3B, KDM6A, KDM6B, KDR, KHK, KIAA1671, KIF16B, KIF3A, KLF12, KLHDC10, KLHDC3, KLHL2, KPNA4, KYAT3, L1CAM, LAMA2, LAMA3, LAMC2, LARP7, LECT2, LEMD3, LETM1, LHB, LHFPL2, LIMS1, LMBRD1, LMNA, LMO4, LMTK2, LRP11, LRRC23, LRRC59, LRRC8A, LTBP1, LUC7L3, LY6G5B, LYAR, M6PR, MAGIX, MAGT1, MAL2, MAN1A1, MAN2A2, MAP1B, MAP2K7, MAP3K7, MAP4, MAPK1, MAPK8IP3, MAPK9, MAPKAPK2, MAPKAPK3, MAPRE1, MARCKSL1, MATR3, MAX, MBIP, MBNL1, MBTPS1, MCFD2, MCMBP, MCOLN2, MDGA1, ME1, ME2, MED13L, MED14, MED15, MED16, MED19, MED23, MEGF8, MEIS2, MEMO1, MEST, METTL27, MFSD6, MIF, MME, MMP14, MMUT, MNDA, MOB1A, MOCS3, MON2, MOSPD2, MPDZ, MPHOSPH8, MPP3, MRM1, MRPL27, MRPS35, MTDH, MTMR1, MTMR3, MTMR4, MTO1, MTR, MTRR, MTURN, MUC13, MX2, MXD3, MYBL2, MYCBPAP, MYH9, MYLIP, MYO1B, MYO6, MYSM1, NAA50, NAB1, NAMPT, NARF, NARS1, NAT9, NCK2, NCKAP1, NCOA4, NDEL1, NDFIP2, NDRG4, NDUFA2, NDUFS1, NDUFS6, NEK7, NEMF, NEO1, NFIB, NFIC, NFIX, NFKBID, NFKBIL1, NHERF2, NIP7, NISCH, NKAP, NLN, NME3, NME4, NNAT, NNT, NOL6, NPC1, NPEPL1, NPHP1, NPTN, NPTX2, NR2F1, NR4A2, NREP, NRSN1, NSD2, NSD3, NSF, NSFL1C, NSUN2, NT5C2, NT5DC3, NUDT14, NUP133, NUP160, NUP54, NUP98, NUS1, OCEL1, OCIAD2, OGN, ORMDL1, OSBPL10, OSBPL1A, OXCT1, OXR1, P3H2, PABIR2, PACS1, PACSIN2, PAFAH1B1, PAFAH1B2, PAK1, PAM, PAPSS2, PARP8, PATL1, PAXBP1, PCNX1, PCSK6, PDCD6IP, PDE4A, PDGFRB, PDIA4, PDK4, PDLIM5, PDPK1, PDRG1, PDS5B, PEA15, PELI1, PEX11A, PEX19, PGAM2, PGM2, PHKA1, PHKA2, PHPT1, PICALM, PIK3R1, PINK1, PIP5K1A, PITPNB, PITPNM2, PKD1, PKD2, PKDCC, PKIA, PKP2, PLAGL1, PLAT, PLCG1, PLEKHA3, PLEKHB2, PLEKHG3, PLEKHH1, PLEKHM2, PLOD1, PLOD2, PLSCR4, PMM2, PNCK, PNPLA2, POFUT4, POGLUT3, POLD3, POLG, POLR2I, POLR3D, POLR3G, POPDC1, PPFIBP1, PPHLN1, PPIL4, PPM1A, PPP1R13B, PPP1R21, PPP2CB, PPP3CB, PPP6C, PPP6R1, PPP6R3, PRELID3B, PREPL, PRKAB1, PRKAR1A, PRKAR2A, PRKCI, PRNP, PRPF40A, PRPSAP1, PRR14L, PRRC1, PRRC2C, PSEN2, PSIP1, PSMB7, PSMC3IP, PSMD10, PSMD12, PSMD5, PSME3, PSME4, PSMG3, PTBP1, PTCD3, PTEN, PTGFRN, PTGR2, PTK2B, PTK7, PTMS, PTPA, PTPN9, PTPRK, PTPRU, PTPRZ1, PUS7, PXDC1, QKI, QRICH1, RAB10, RAB14, RAB1B, RAB21, RAB27A, RAB2A, RAB35, RAB3GAP2, RAB6A, RAB7A, RAB8A, RAD23B, RANBP2, RAP1A, RASA1, RASAL2, RASSF1, RASSF2, RB1, RBMX, RCBTB2, RCC2, RCN1, RCN2, RDH11, REEP5, RERE, RETSAT, RFC4, RFK, RFXAP, RHOBTB3, RIPOR1, RMND5A, RNF11, RNF111, RNF128, RNF138, RNF180, RNF213, RNF214, RNF44, RNPC3, ROBO2, ROMO1, RPL13A, RPL18A, RPS6KA1, RPS6KA3, RPS6KC1, RSF1, RSL24D1, RTN3, RWDD4, RYBP, S100A16, SAMD4B, SAP30BP, SAR1A, SARAF, SBDS, SCAMP2, SCARB2, SCD, SCN2A, SCNM1, SCNN1G, SCUBE3, SDC2, SDC4, SDCBP, SEC23A, SEC23B, SEC24A, SEC24C, SEC31B, SEC61A1, SEL1L, SERINC1, SERINC2, SERINC3, SERPING1, SESN1, SETD1A, SETD1B, SF3B1, SGPL1, SGSM2, SH3GL1, SH3GL2, SHARPIN, SIDT2, SIK3, SIKE1, SIN3B, SIX6, SLAMF8, SLC12A1, SLC12A2, SLC1A3, SLC1A5, SLC25A13, SLC26A11, SLC27A6, SLC28A1, SLC31A2, SLC37A1, SLC38A1, SLC39A14, SLC3A1, SLC44A1, SLC44A2, SLC4A11, SLC4A1AP, SLC66A3, SLC71A1, SLC7A8, SLIT2, SLIT3, SMARCAD1, SMARCC2, SMC6, SMG5, SMG6, SMG7, SNAP23, SNAP91, SNAPC1, SNCB, SNRNP48, SNRPG, SNTB1, SNU13, SNX12, SNX19, SNX25, SOCS2, SORL1, SOS1, SP140, SPCS2, SPCS3, SPP1, SPRYD3, SPSB3, SPTLC1, SRC, SREK1, SRP54, SRR, SRSF11, SRSF3, SS18, STAG2, STAM2, STARD10, STARD13, STARD7, STAT1, STAT3, STK24, STK39, STOM, STT3B, STUB1, STX7, STXBP1, STXBP3, SUCLA2, SUMF1, SUN1, SUN2, SVIL, SYN1, SYT13, SYTL3, TACC1, TADA1, TAF13, TAPBPL, TBCD, TBL1XR1, TCHP, TDP2, TDRD7, TEK, TEX2, TFPT, TGFBR2, THAP7, THBS1, THOC2, TIAL1, TIMM10B, TINAGL1, TINF2, TJP2, TLE4, TLK1, TM2D2, TM7SF3, TM9SF3, TM9SF4, TMED10, TMED2, TMED4, TMED7, TMEM106B, TMEM130, TMEM176B, TMEM33, TMEM35A, TMEM41B, TMEM43, TMEM98, TMPO, TMTC4, TMX1, TNC, TNFRSF1A, TNK2, TNPO3, TNS2, TP53BP2, TPCN1, TPD52, TPPP3, TRAFD1, TRAM1, TRAPPC9, TRIM37, TRIM44, TRIM5, TRIM9, TRIO, TRIQK, TRRAP, TSC22D1, TSPAN12, TSPAN3, TTC17, TTC4, TTLL12, TTYH2, TUBA1B, TUBGCP3, TWF1, TXNL1, UBA1, UBA2, UBAC2, UBE2D2, UBE2H, UBE2N, UBE2W, UBE3A, UBFD1, UBL7, UBLCP1, UBP1, UBQLN4, UBR1, UBR2, UFD1, UGGT1, ULK1, UNC119B, UNC5A, UPF3B, UPRT, UQCR11, USP30, USP8, UTP6, UXS1, VCAN, VEGFB, VEPH1, VIM, VPS26B, VPS28, VPS39, VPS53, WAC, WAPL, WASL, WBP4, WDR11, WDR26, WDR35, WDR36, WDR44, WDR48, WDTC1, WFDC2, WIPF2, WNK1, WSB1, WSB2, XPO5, XPO6, YEATS2, YIPF6, YKT6, YME1L1, YTHDC2, YWHAB, YWHAZ, ZCCHC14, ZDHHC2, ZDHHC5, ZFAND3, ZFAND5, ZFAND6, ZFP91, ZFYVE27, ZMIZ1, ZMYND11, ZNF207, ZNF217, ZNF365, ZNF384, ZNF644
Column: pone.0131987.s007.xls-miRNAs-mRNAs_interaction-Transcript_symbol
Caption: miRNA–mRNA pairs between the RNAhybrid algorithm and the TargetScan algorithm (63.68%) (Fig 4D and **S7 Table**)  miRNAs-mRNAs interaction analysis.(XLS)  Click here for additional data file

Genes (1996): A2M, A2ML1, AAMP, AARS1, AASDHPPT, ABCB1, ABCC1, ABCC5, ABCE1, ABHD13, ABHD2, ABHD5, ABHD6, ABI1, ABL1, ABR, ACADVL, ACOX1, ACOX3, ACTN4, ACTR1A, ACTR2, ACVR1, ADAM23, ADAM9, ADAR, ADCY6, ADCY8, ADD1, ADGRA2, ADGRD1, ADGRF5, ADGRL1, ADGRL2, ADK, ADNP, ADSS2, AFF1, AGFG2, AGL, AGPAT4, AGR2, AHDC1, AHI1, AHNAK, AIDA, AK1, AKAP11, AKAP12, AKAP6, AKT2, ALCAM, ALDH18A1, ALDH6A1, ALDOC, ALG11, ALG13, ALKBH6, ALKBH7, ALOX12, ALPK3, AMER3, AMFR, AMOTL1, ANAPC15, ANK2, ANK3, ANKFY1, ANKH, ANKHD1, ANKMY2, ANKRD12, ANKRD13C, ANKRD26, ANKRD28, ANKRD40, ANKRD45, ANKRD52, ANKS1A, ANLN, ANO10, ANPEP, ANTXR1, ANTXR2, ANXA1, ANXA6, AP1AR, AP1G1, AP2A2, AP2B1, AP3D1, AP3M1, AP3M2, APAF1, API5, APLP1, APLP2, APOM, APP, APPBP2, AQP3, AQR, ARF4, ARFGAP3, ARFGEF1, ARFIP1, ARHGAP12, ARHGAP21, ARHGAP29, ARHGAP35, ARHGAP36, ARHGEF11, ARHGEF12, ARHGEF18, ARHGEF2, ARHGEF7, ARID1A, ARID1B, ARID4A, ARL1, ARL2, ARL2BP, ARL6IP4, ARL8B, ARMC9, ARMCX3, ARMCX5, ARNT, ARNT2, ARPC5, ARRDC3, ARRDC4, ARVCF, AS3MT, ASAP2, ASB3, ASGR2, ASTN1, ASTN2, ATAD1, ATF2, ATF6, ATF7IP, ATG13, ATG16L1, ATG2B, ATL2, ATOSA, ATP10D, ATP11C, ATP13A3, ATP1A1, ATP1B2, ATP2B1, ATP2C1, ATP6V1B2, ATP6V1D, ATP6V1F, ATP8B2, ATPAF1, ATRN, ATXN1L, ATXN7, ATXN7L3, AVPR1B, B3GALT4, B3GNT2, B4GALT4, BAD, BAG3, BAHD1, BAK1, BAP1, BAZ2B, BBS4, BBS7, BCL2L1, BCL6, BCL9, BCL9L, BCOR, BDP1, BEGAIN, BEND6, BET1L, BHLHE40, BICD2, BIVM, BLCAP, BLNK, BLVRA, BMI1, BMPER, BMPR1A, BOD1L1, BPNT2, BPTF, BRAP, BRD1, BRD3, BRD8, BRINP2, BRPF3, BSN, BST1, BTBD1, BTBD10, BTBD3, BZW1, C1GALT1, C1GALT1C1, C1QTNF3, C3, C6, C7, CA11, CAB39, CAB39L, CABIN1, CACHD1, CACNA1C, CACNA1E, CACNA2D1, CACNA2D2, CADM3, CALD1, CALML4, CALU, CAMSAP1, CAMTA2, CAP1, CAPN6, CAPRIN1, CAPS, CAPZA1, CARMIL1, CARS1, CARTPT, CASC3, CASD1, CASK, CASP8AP2, CASZ1, CAV2, CAVIN1, CBX5, CCDC116, CCDC15, CCDC159, CCDC18, CCDC181, CCDC34, CCDC6, CCDC88C, CCN6, CCNC, CCNG2, CCNI, CCNI2, CCNK, CCNT2, CCT6A, CD164, CD276, CD44, CD47, CD59, CD79B, CDC20, CDC42, CDC42BPA, CDC42BPG, CDC42EP4, CDC42SE2, CDC50B, CDCP1, CDH11, CDH2, CDH6, CDK12, CDK8, CDKN1A, CDKN2AIP, CDR2L, CEBPD, CELF1, CELSR3, CENPF, CEP104, CEP112, CEP120, CEP170B, CEP192, CEP63, CEP68, CETN3, CFAP100, CFAP45, CFAP46, CFAP53, CFH, CFI, CFLAR, CGN, CGNL1, CHD2, CHD4, CHD5, CHD6, CHD7, CHERP, CHKA, CHMP2B, CHMP5, CHORDC1, CHST10, CHSY1, CIAO1, CIAO3, CIBAR2, CIC, CIMIP2A, CIT, CITED2, CKAP5, CLASP1, CLASP2, CLCN3, CLCN6, CLDN11, CLDN8, CLDND1, CLINT1, CLIP2, CLIP3, CLIP4, CLN5, CLPX, CLSTN1, CLSTN3, CLTC, CMIP, CMTM6, CMTM7, CNN3, CNNM3, CNOT2, CNOT6, CNOT6L, CNTLN, CNTN1, CNTN3, CNTN4, CNTN5, CNTNAP1, COG6, COG7, COL11A2, COL12A1, COL14A1, COL1A1, COL1A2, COL3A1, COL4A1, COL4A2, COL4A5, COL4A6, COLGALT1, COMMD4, COPB1, COPB2, COPG2, COPS2, COPS8, COPZ2, COQ4, CORO1C, CP, CPD, CPE, CPEB4, CPOX, CPSF2, CPSF7, CRAMP1, CRBN, CREB3L1, CREB3L2, CREBRF, CREG1, CRKL, CROT, CRP, CRY1, CS, CSDE1, CSF1R, CSNK1A1, CSNK2A1, CSPP1, CSRNP1, CST6, CSTF2, CTBS, CTDSPL2, CTNNA1, CTNNA2, CTNNB1, CTNND1, CTNND2, CTTNBP2NL, CUL2, CUL4B, CWC22, CXCL14, CXXC4, CYB5A, CYBRD1, CYP24A1, CYP2U1, CYP4F2, CYRIB, DACH2, DAGLA, DAPK1, DARS1, DBP, DCAF1, DCAF11, DCAF12, DCAF6, DCLK1, DCLRE1C, DCTD, DCTN1, DDHD2, DDI2, DDIT3, DDIT4, DDR1, DDX1, DDX17, DDX19B, DDX3X, DDX6, DECR1, DEF8, DEK, DENND1A, DENND2B, DENND4A, DENND4B, DENND4C, DENND5A, DERL1, DGCR2, DGKZ, DHFR, DHX15, DHX40, DHX57, DHX8, DHX9, DIAPH1, DIAPH2, DIP2C, DIRAS3, DIS3L, DISP1, DIXDC1, DLG1, DLG3, DLGAP4, DLK1, DLST, DMTF1, DMXL2, DNAAF4, DNAH7, DNAH9, DNAJA1, DNAJB11, DNAJB2, DNAJB4, DNAJB6, DNAJB9, DNAJC10, DNAJC6, DNASE1L3, DNER, DNTTIP2, DOCK4, DOCK7, DOP1B, DOT1L, DPF2, DPP10, DPYD, DPYSL3, DR1, DRC12, DRC8, DSP, DST, DSTYK, DUSP12, DUSP2, DUSP26, DYNC1I2, DYNC2I2, DYNLT3, DYRK1A, EAF1, EEA1, EEF1A1, EEIG1, EFCAB14, EFHD2, EFNB2, EFR3A, EGR1, EHBP1, EI24, EID1, EIF1AX, EIF2A, EIF2AK3, EIF2B5, EIF4E, EIF4G2, EIF5B, ELAVL1, ELF2, ELL2, ELMO1, ELMO2, ELMOD1, ELP1, ELP3, EMC1, EMC9, EML5, ENDOD1, ENO3, ENPP2, ENPP3, ENTPD1, ENTPD4, EPB41, EPB41L1, EPB41L2, EPB41L3, EPB41L4B, EPHB2, EPS15, EPS8, ERAP2, ERBIN, ERCC4, ERCC6, ERGIC1, ERLIN1, ERMP1, ERN1, ERO1A, ESF1, ESRP1, ESYT2, ETF1, ETS2, EXOC5, EXOC6B, EXOC8, EXOSC7, EXTL3, EYA1, EZH1, EZR, F11R, FAABTP, FADS2, FAF1, FAF2, FAM107A, FAM114A1, FAM120A, FAM133A, FAM133B, FAM135A, FAM161A, FAM162B, FAM171A1, FAM171B, FAM174B, FAM20B, FAM3C, FAM8A1, FANCE, FARP1, FAT1, FBLIM1, FBLN1, FBLN7, FBN2, FBXL17, FBXL3, FBXL6, FBXO10, FBXO21, FBXO30, FBXO31, FBXW8, FCMR, FECH, FEM1B, FEM1C, FHIP1A, FHIP1B, FHIP2B, FICD, FKBP15, FKBP2, FKBP5, FLACC1, FLNB, FLT1, FLT3LG, FMO1, FN1, FN3K, FNBP4, FNDC3B, FNIP1, FOLR2, FOS, FOXK2, FOXN3, FOXO3, FOXP4, FPGT, FREM2, FRMD4B, FRMD5, FRS3, FRY, FRZB, FSHB, FTO, FUBP3, FUCA2, FURIN, FZD6, GAB1, GABRE, GABRG1, GABRG2, GAL, GALNS, GALNT1, GALNT10, GALNT2, GALNT3, GATA2, GATAD2A, GBA1, GBE1, GBP1, GCLC, GCNT1, GCNT2, GDAP1, GDPD5, GEM, GFM2, GFPT1, GGA3, GGTA1, GHR, GIGYF1, GIT1, GLCCI1, GLCE, GLS, GLUD1, GLUL, GLYR1, GMCL1, GMPPB, GNA12, GNAI1, GNAI3, GNAQ, GNAS, GNAZ, GNB5, GNG10, GNL3, GNPNAT1, GNPTAB, GNRHR, GOLGA3, GOLM1, GOLPH3, GOLPH3L, GON4L, GORASP1, GORASP2, GOT2, GPAA1, GPAT4, GPATCH8, GPC4, GPR155, GPR176, GPRASP1, GPRC5B, GPT2, GRAMD1B, GRK3, GRTP1, GTF2I, GTF3C1, GTF3C6, GTPBP1, GULP1, H2AZ1, HAAO, HACD3, HAO2, HAUS6, HBP1, HCFC1, HCFC2, HDLBP, HEATR5B, HELZ, HEPACAM2, HEPH, HERC3, HEY2, HEYL, HIF1A, HIGD1A, HIPK1, HIPK3, HIRA, HIVEP1, HIVEP2, HK1, HLCS, HMG20A, HMGCR, HMGCS1, HMMR, HNRNPA2B1, HNRNPF, HNRNPU, HR, HS2ST1, HSF2, HSPA13, HSPA14, HSPA4, HSPA4L, HSPA5, HSPA8, HSPG2, HSPH1, HYAL2, HYDIN, HYI, HYOU1, IBTK, ICMT, IDH3A, IER3IP1, IFI27L2, IFIT5, IFNGR1, IFRD1, IFT74, IFT80, IGF2R, IGHMBP2, IGIP, IGSF8, IGSF9B, IL13RA1, IL17RD, IL6ST, ILF3, IMPDH1, INA, INO80, INPP1, INPP4A, INPP5F, INPPL1, INSM1, INSYN2B, INTS6, INTS6L, INVS, IP6K1, IPO5, IPO8, IQGAP1, IQGAP2, IQSEC3, IREB2, IRF2BP2, IRF2BPL, IRF6, IRS4, ISOC1, IST1, ITFG1, ITGA6, ITGAV, ITGB1, ITGB3, ITM2A, ITPR3, ITPRID2, JADE1, JADE3, JAG1, JAG2, JAK2, JARID2, JMJD4, JUNB, KANK1, KAT6A, KAT6B, KAT7, KATNAL1, KBTBD4, KBTBD7, KCNK1, KCNN2, KCTD10, KCTD17, KCTD2, KCTD3, KCTD9, KDELR3, KDM1B, KDM3B, KDM6A, KDM6B, KDR, KHK, KIAA1671, KIDINS220, KIF13A, KIF16B, KIF1A, KIF1B, KIF1C, KIF3A, KIF3B, KIF3C, KIZ, KLF12, KLHDC10, KLHDC3, KLHDC9, KLHL11, KLHL2, KLHL9, KMT5B, KNDC1, KPNA4, KYAT3, L1CAM, LAMA2, LAMA3, LAMB2, LAMC1, LAMC2, LAMP2, LARP1, LARP4B, LARP7, LDOC1, LECT2, LEMD3, LENG8, LETM1, LGI1, LGR4, LHB, LHFPL2, LIFR, LIG4, LIMS1, LMAN1, LMBRD1, LMNA, LMTK2, LPIN1, LRATD1, LRBA, LRP11, LRP12, LRPPRC, LRRC23, LRRC59, LRRC8A, LRRN3, LSM14A, LTBP1, LUC7L3, LUZP1, LY6G5B, LYAR, M6PR, MADD, MAGEF1, MAGI1, MAGIX, MAGT1, MAL2, MAML1, MAN1A1, MAN1A2, MAN2A1, MAN2A2, MAP1B, MAP2K7, MAP3K1, MAP3K7, MAP4, MAP6, MAP7, MAP7D2, MAPK1, MAPK10, MAPK4, MAPK8IP3, MAPK9, MAPKAPK2, MAPKAPK3, MAPRE1, MAPRE2, MARCHF4, MARCHF8, MARCHF9, MARCKS, MARCKSL1, MARK2, MAST4, MATCAP2, MATR3, MAVS, MAX, MBD1, MBIP, MBNL1, MBNL2, MBTPS1, MBTPS2, MCF2L2, MCFD2, MCMBP, MCOLN2, MDC1, MDGA1, MDM2, ME1, ME2, MED13L, MED14, MED15, MED16, MED19, MED23, MEF2D, MEGF8, MEIS2, MEMO1, MEST, METTL27, MEX3C, MFSD6, MGAT2, MGAT5, MIF, MLLT10, MLXIP, MME, MMP14, MMP15, MMUT, MNDA, MNS1, MNT, MOB1A, MOCS3, MON2, MORC4, MORF4L2, MOSPD2, MPDZ, MPHOSPH8, MPP2, MPP3, MPP7, MPZL1, MRAP2, MRC2, MRM1, MRPL2, MRPL22, MRPL27, MRPS35, MRTFA, MSL1, MSL2, MT-ATP8, MT-ND4L, MT-ND5, MTCL1, MTDH, MTHFD2, MTMR1, MTMR10, MTMR12, MTMR3, MTMR4, MTO1, MTR, MTRR, MTSS1, MTURN, MUC13, MX2, MXD3, MYBBP1A, MYBL2, MYCBPAP, MYH11, MYH9, MYLIP, MYO1B, MYO1D, MYO5B, MYO6, MYO7A, MYSM1, MZT1, NAA15, NAA50, NAB1, NABP1, NACC1, NALCN, NAMPT, NAP1L3, NAP1L4, NARF, NARS1, NAT9, NBAS, NBEA, NBEAL2, NCAPG, NCK2, NCKAP1, NCOA3, NCOA4, NCOA5, NDEL1, NDFIP2, NDN, NDRG4, NDUFA2, NDUFS1, NDUFS6, NECTIN1, NEDD4L, NEK7, NEK9, NEMF, NEO1, NEUROD4, NFIB, NFIC, NFIL3, NFIX, NFKBID, NFKBIL1, NGFR, NHERF2, NIBAN2, NIP7, NISCH, NKAP, NKAPL, NLGN1, NLGN3, NLK, NLN, NME3, NME4, NMNAT2, NNAT, NNT, NOL6, NOP14, NOTCH2, NPC1, NPEPL1, NPHP1, NPTN, NPTX2, NPTXR, NR2F1, NR4A2, NR5A1, NRBF2, NRCAM, NREP, NRP1, NRSN1, NSD2, NSD3, NSF, NSFL1C, NSRP1, NSUN2, NT5C2, NT5DC3, NTN4, NTNG2, NUCB1, NUDT14, NUP107, NUP133, NUP160, NUP210, NUP54, NUP62CL, NUP98, NUS1, NXPE4, OCEL1, OCIAD2, OCLN, OCRL, OGDH, OGN, OLFM2, ORMDL1, OSBP, OSBPL10, OSBPL1A, OTOGL, OTUD4, OTULINL, OXCT1, OXR1, P2RX2, P3H2, PABIR2, PACS1, PACSIN2, PAFAH1B1, PAFAH1B2, PAK1, PALM2AKAP2, PAM, PAN3, PAPSS2, PARP8, PATL1, PATZ1, PAXBP1, PCDHB5, PCDHGA7, PCMTD1, PCNX1, PCSK1, PCSK6, PCYOX1, PDCD6IP, PDCL, PDE2A, PDE4A, PDE7B, PDGFRB, PDIA4, PDK4, PDLIM5, PDP1, PDPK1, PDRG1, PDS5B, PDZD8, PEA15, PEG3, PELI1, PELO, PENK, PEX11A, PEX19, PGAM2, PGM2, PHF2, PHF20L1, PHIP, PHKA1, PHKA2, PHLPP1, PHPT1, PICALM, PIGN, PIK3R1, PINK1, PIP4K2C, PIP5K1A, PITPNB, PITPNM2, PITRM1, PJA2, PKD1, PKD2, PKDCC, PKIA, PKN1, PKP2, PLAGL1, PLAT, PLCG1, PLCL1, PLEKHA1, PLEKHA2, PLEKHA3, PLEKHB2, PLEKHG3, PLEKHH1, PLEKHM2, PLOD1, PLOD2, PLS3, PLSCR4, PML, PMM2, PNCK, PNISR, PNPLA2, PNRC1, PODXL, POFUT4, POGK, POGLUT3, POGZ, POLD3, POLDIP3, POLG, POLR1F, POLR2F, POLR2I, POLR3D, POLR3G, POM121C, POPDC1, PPA1, PPFIBP1, PPHLN1, PPIG, PPIL4, PPL, PPM1A, PPM1B, PPP1R13B, PPP1R15B, PPP1R1A, PPP1R21, PPP1R35, PPP1R9A, PPP1R9B, PPP2CA, PPP2CB, PPP2R5E, PPP3CB, PPP4R3A, PPP4R3B, PPP6C, PPP6R1, PPP6R3, PRELID3B, PRELP, PREPL, PRKAB1, PRKAR1A, PRKAR2A, PRKCE, PRKCI, PRKDC, PRMT9, PRNP, PRP4K, PRPF38B, PRPF40A, PRPSAP1, PRR12, PRR14L, PRRC1, PRRC2B, PRRC2C, PRSS23, PRSS35, PRUNE1, PSD, PSEN2, PSIP1, PSMB7, PSMC3IP, PSMD10, PSMD12, PSMD5, PSME3, PSME4, PSMG3, PTBP1, PTCD3, PTDSS1, PTEN, PTGES3, PTGFRN, PTGR2, PTK2, PTK2B, PTK7, PTMS, PTPA, PTPN12, PTPN9, PTPRD, PTPRF, PTPRG, PTPRK, PTPRU, PTPRZ1, PUM2, PUS7, PWWP3B, PXDC1, PYGO2, QKI, QRICH1, RAB10, RAB11A, RAB11FIP1, RAB11FIP2, RAB11FIP3, RAB14, RAB1B, RAB21, RAB27A, RAB2A, RAB35, RAB3GAP1, RAB3GAP2, RAB6A, RAB7A, RAB8A, RAD23B, RALBP1, RALGAPB, RALGDS, RANBP2, RANBP6, RAP1A, RAPGEF1, RAPGEF4, RAPH1, RARA, RASA1, RASAL2, RASD1, RASSF1, RASSF2, RAVER1, RB1, RBAK, RBM12B, RBM14, RBM15B, RBM7, RBMX, RCBTB2, RCC2, RCN1, RCN2, RDH10, RDH11, RDX, REEP5, RERE, RETREG3, RETSAT, REV3L, REXO1, RFC4, RFK, RFX4, RFX5, RFX7, RFXAP, RGMA, RGS12, RHOBTB3, RHOT1, RIC3, RIC8B, RICTOR, RIMBP2, RIOK2, RIOX2, RIPOR1, RIPOR2, RMND5A, RNF11, RNF111, RNF128, RNF138, RNF144B, RNF145, RNF146, RNF169, RNF180, RNF2, RNF213, RNF214, RNF41, RNF44, RNFT1, RNPC3, RNPS1, ROBO1, ROBO2, ROMO1, ROR2, RPL13A, RPL18A, RPN2, RPP30, RPS6KA1, RPS6KA2, RPS6KA3, RPS6KC1, RREB1, RRP12, RSBN1, RSF1, RSL24D1, RTL6, RTN3, RWDD1, RWDD4, RYBP, S100A16, SACK1G, SACS, SAFB, SALL1, SAMD15, SAMD4B, SAMSN1, SAP25, SAP30BP, SAR1A, SARAF, SBDS, SBF2, SC5D, SCAF8, SCAMP2, SCAMP5, SCAPER, SCARB2, SCARF2, SCD, SCFD1, SCN2A, SCN9A, SCNM1, SCNN1A, SCNN1G, SCP2, SCPEP1, SCRN1, SCUBE3, SCYL2, SDC1, SDC2, SDC4, SDCBP, SDCCAG8, SEC13, SEC23A, SEC23B, SEC23IP, SEC24A, SEC24B, SEC24C, SEC24D, SEC31B, SEC61A1, SEL1L, SEMA4C, SEMA4D, SEMA4F, SEMA6A, SEPTIN11, SERINC1, SERINC2, SERINC3, SERPINF1, SERPING1, SERPINH1, SESN1, SETD1A, SETD1B, SEZ6, SF3B1, SF3B3, SGMS1, SGPL1, SGPP1, SGSM1, SGSM2, SH2B3, SH3BP5L, SH3GL1, SH3GL2, SH3PXD2B, SH3RF1, SHARPIN, SHC1, SHROOM3, SIAE, SIDT2, SIK3, SIKE1, SIN3A, SIN3B, SIRPA, SIRT1, SIX1, SIX6, SKIC3, SLAMF8, SLC12A1, SLC12A2, SLC17A5, SLC1A3, SLC1A5, SLC20A1, SLC25A13, SLC25A25, SLC25A36, SLC26A11, SLC27A6, SLC28A1, SLC30A6, SLC30A9, SLC31A2, SLC35E1, SLC35F5, SLC37A1, SLC38A1, SLC39A14, SLC39A9, SLC3A1, SLC41A2, SLC44A1, SLC44A2, SLC4A11, SLC4A1AP, SLC66A3, SLC6A15, SLC6A17, SLC6A6, SLC71A1, SLC7A8, SLC9A6, SLC9A7, SLIT1, SLIT2, SLIT3, SLITRK6, SLTM, SMARCAD1, SMARCC2, SMC6, SMG5, SMG6, SMG7, SNAP23, SNAP91, SNAPC1, SNCB, SND1, SNRK, SNRNP48, SNRPG, SNTB1, SNU13, SNX12, SNX19, SNX25, SNX27, SNX33, SOCS2, SOCS5, SORCS2, SORL1, SORT1, SOS1, SOX4, SP110, SP140, SP3, SPAG17, SPART, SPATA13, SPCS2, SPCS3, SPEF2, SPOCK2, SPP1, SPRED2, SPRY1, SPRYD3, SPSB3, SPTLC1, SRC, SRCAP, SREK1, SRP54, SRR, SRSF1, SRSF11, SRSF3, SS18, ST3GAL6, STAG2, STAM, STAM2, STARD10, STARD13, STARD7, STAT1, STAT3, STAU2, STIM1, STIM2, STK17A, STK24, STK39, STOM, STON2, STRIP2, STT3B, STUB1, STX1B, STX7, STXBP1, STXBP3, STXBP5, SUCLA2, SUMF1, SUN1, SUN2, SUPT6H, SVIL, SYN1, SYNGAP1, SYNJ1, SYP, SYT10, SYT11, SYT13, SYT7, SYTL3, SYTL4, TAB2, TACC1, TADA1, TAF13, TAF3, TAF9B, TANC1, TAOK1, TAPBPL, TBC1D13, TBC1D15, TBC1D9B, TBCD, TBL1XR1, TBL1Y, TBL2, TBL3, TBX19, TBX3, TC2N, TCF20, TCF4, TCHP, TCOF1, TDP2, TDRD7, TECPR1, TEK, TENM1, TENT4A, TEX2, TFG, TFPT, TFR2, TGFBR2, THAP12, THAP5, THAP7, THBS1, THNSL1, THOC2, THRA, THRAP3, TIAL1, TIAM2, TIMM10B, TINAGL1, TINF2, TIPRL, TJP2, TLE3, TLE4, TLK1, TLR5, TM2D2, TM7SF3, TM9SF1, TM9SF3, TM9SF4, TMED10, TMED2, TMED3, TMED4, TMED7, TMEM106B, TMEM130, TMEM151B, TMEM176B, TMEM184B, TMEM200A, TMEM33, TMEM35A, TMEM41B, TMEM43, TMEM63C, TMEM67, TMEM98, TMLHE, TMOD1, TMPO, TMTC3, TMTC4, TMX1, TNC, TNFRSF1A, TNK2, TNKS2, TNPO2, TNPO3, TNRC18, TNS2, TNS3, TOMM70, TOR1AIP1, TOX2, TP53BP1, TP53BP2, TP53I11, TPCN1, TPD52, TPPP3, TPST1, TPT1, TRAFD1, TRAK1, TRAK2, TRAM1, TRANK1, TRAPPC8, TRAPPC9, TRIB2, TRIM17, TRIM2, TRIM37, TRIM44, TRIM5, TRIM66, TRIM9, TRIO, TRIQK, TRIT1, TRPC4, TRPM7, TRRAP, TSC22D1, TSLIG3A, TSN, TSPAN12, TSPAN3, TTC17, TTC4, TTC7A, TTLL12, TTLL2, TTYH2, TTYH3, TUB, TUBA1B, TUBA1C, TUBGCP3, TWF1, TWSG1, TXLNA, TXNDC11, TXNL1, TYRO3, U2SURP, UBA1, UBA2, UBA6, UBAC2, UBE2D2, UBE2H, UBE2N, UBE2W, UBE3A, UBE3B, UBE3C, UBE4B, UBFD1, UBL7, UBLCP1, UBP1, UBQLN4, UBR1, UBR2, UBR4, UCHL3, UFD1, UGGT1, ULK1, UNC119B, UNC13A, UNC13B, UNC5A, UNK, UPF1, UPF3B, UPRT, UQCR11, URGCP, USP15, USP30, USP34, USP39, USP54, USP8, UTP6, UTRN, UXS1, VAV2, VCAN, VEGFB, VEPH1, VEZF1, VEZT, VIM, VPS13B, VPS13D, VPS18, VPS26B, VPS28, VPS37B, VPS39, VPS53, VPS8, VWF, WAC, WAPL, WASF1, WASL, WBP4, WDFY3, WDR11, WDR26, WDR35, WDR36, WDR44, WDR47, WDR48, WDTC1, WFDC2, WFS1, WIPF2, WNK1, WSB1, WSB2, XBP1, XPO5, XPO6, XPOT, YBX1, YEATS2, YIPF6, YKT6, YME1L1, YTHDC2, YTHDF1, YWHAB, YWHAE, YWHAG, YWHAZ, ZACN, ZBED4, ZBTB11, ZBTB33, ZBTB44, ZBTB47, ZC3H13, ZC3H3, ZC3H6, ZCCHC14, ZCCHC17, ZDHHC17, ZDHHC2, ZDHHC5, ZDHHC8, ZER1, ZFAND3, ZFAND5, ZFAND6, ZFP14, ZFP36L1, ZFP36L2, ZFP91, ZFX, ZFYVE27, ZFYVE9, ZHX1, ZHX3, ZMIZ1, ZMYM4, ZMYND11, ZNF112, ZNF2, ZNF207, ZNF217, ZNF248, ZNF268, ZNF280C, ZNF317, ZNF365, ZNF384, ZNF397, ZNF436, ZNF45, ZNF462, ZNF484, ZNF512, ZNF567, ZNF570, ZNF572, ZNF575, ZNF605, ZNF606, ZNF614, ZNF618, ZNF644, ZNF664, ZNF674, ZNF687, ZNF711, ZNF804A, ZNF829, ZSCAN29, ZZZ3
Column: pone.0131987.s005.xls-Bamaminpigs_vs_Landrace-Unnamed_1
Caption: differentially expressed in YB versus YC, which include 446 up-regulated and 1,808 down-regulated transcripts (**S5 Table**)  Differentially expressed transcripts.(XLS)  Click here for additional data file

Genes (79): ACTB, BEX1, BEX3, CALML4, CALR, CGA, CHGB, CLU, EEF1A1, EEF1G, FSHB, FTL, GABARAP, GAPDH, GH1, GPX3, HSP90AA1, HSP90AB1, HSP90B1, HSPA5, LHB, MT-ATP6, MT-ATP8, MT-CO1, MT-CO2, MT-CO3, MT-CYB, MT-ND1, MT-ND2, MT-ND3, MT-ND4, MT-ND4L, MT-ND5, MT-ND6, MUC13, NCOA3, NNAT, POMC, PPIA, PRDX2, PRL, RPL12, RPL14, RPL18A, RPL19, RPL21, RPL27A, RPL3, RPL31, RPL34, RPL35, RPL36AL, RPL4, RPL7, RPLP0, RPLP1, RPLP2, RPS10, RPS12, RPS13, RPS16, RPS18, RPS19, RPS20, RPS24, RPS25, RPS26, RPS27, RPS28, RPS3A, RPS4X, RPS8, SCG5, SCN2A, SSR2, TMSB4X, UBA52, UBE2H, WFDC2
Column: pone.0131987.s004.xls-Top100-symbol
Caption: breeds, and 482 and 1,817 were breed-specific in Bama minipigs and Landrace pigs respectively (**S4 Table**)  All detectable transcripts.(XLS)  Click here for additional data file

Paper: PMC4489742
